Gene lists read by software from the paper's tables and supplementary files (Rummagene). Names were converted to human gene symbols, whatever the organism studied; row order is not kept.

Genes (768): ABCA1, ABCB1, ABCB10, ABCC4, ABCG2, ABTB1, ACACB, ACADSB, ACHE, ACKR1, ACOT13, ACP1, ACP5, ACSL1, ACSL6, ADAMTS19, ADAMTS3, ADGRG1, ADGRG5, ADHFE1, ADIPOR1, AFF1, AGAP1, AGBL5, AGFG1, AGTRAP, AHSP, AKAP19, AKR1E2, AKT3, ALAS2, ALDH1A2, ALDH5A1, ALPK1, AMFR, AMZ1, ANK1, ANKH, ANKRD22, ANKRD28, ANOS1, ANP32B, ANTXR1, ANXA3, AP2A1, AP2B1, AP2M1, AP2S1, AP3B2, APBA2, APBB1, APOBEC3A, AQP1, ARG1, ARG2, ARHGAP10, ARHGEF12, ARHGEF37, ARL6IP1, ASAP1, ASCC2, ASNS, ATF5, ATG9A, ATOSB, ATP13A4, ATP2B2, ATP5F1B, ATP6V0A1, ATP6V1D, ATRNL1, B3GAT1, B3GNT8, B4GALT3, BABAM1, BACE2, BAG1, BAG6, BARD1, BATF2, BBOF1, BCAM, BCL2L13, BCL6, BEND7, BEST3, BIRC2, BLVRB, BMP2K, BMPR1A, BMX, BNIP3L, BRD4, BRIP1, BSG, BTF3, BTNL8, C4A, C4B, C5, C9, C9orf78, CA1, CA2, CA3, CA4, CACNA1E, CAMK4, CARM1, CASC3, CASTOR2, CAT, CCDC124, CCDC15, CCDC24, CCNDBP1, CCNI, CCS, CD247, CDA, CDC25B, CDC27, CDC34, CDC42BPA, CDH1, CDH3, CDH6, CDHR3, CDIPT, CEACAM1, CELF3, CFAP99, CHP1, CHPT1, CHST8, CIZ1, CKAP4, CLIC2, CLSTN2, CMAS, CMBL, CMPK2, COL13A1, COL14A1, COL6A2, COLGALT2, COPS3, CPEB4, CPLX2, CR1, CR1L, CREB3L1, CREB5, CRLF1, CROT, CRPPA, CSDE1, CTNNAL1, CTSB, CUX2, CYP3A43, CYSTM1, DAP, DAPP1, DCAF10, DCAF11, DCAF12, DCAF6, DDB1, DDIAS, DDX60, DDX60L, DENND1A, DENND4A, DHX40, DIAPH3, DLGAP5, DMTN, DNA2, DNAAF11, DNAH14, DNAJA4, DNAJB2, DNAJC6, DNHD1, DOCK4, DPCD, DPM2, DRC11, DRC8, DTHD1, DYNLL1, DYRK2, DYRK3, DYSF, E2F2, E2F4, ECHDC2, ECSIT, EEF1A2, EIF1, EIF1B, EIF2AK1, EIF2AK2, EIF3B, EIF5A, ELL2, EMC3, EMID1, ENTPD5, ENTREP2, EPB41, EPB42, EPHA4, EPN1, EPOR, EPSTI1, ERBB2, ERFE, ERMAP, EXOG, F5, FABP6, FAM117A, FAM185A, FAXDC2, FBXL5, FBXO32, FBXO7, FBXO9, FCAR, FCGR1A, FCHO2, FCRL3, FCRL6, FECH, FFAR2, FGD4, FGF13, FGF14, FGF8, FGFBP2, FIS1, FKBP10, FKBP8, FKRP, FLCN, FLYWCH1, FOLR3, FOXJ2, FOXO3B, FOXO4, FRMD4A, FTCD, FTH1, FUNDC2, FURIN, FZD5, FZR1, GABARAPL2, GABRB2, GADD45A, GALNT5, GATA3, GBGT1, GCA, GCAT, GCK, GCLC, GDE1, GET3, GFUS, GID4, GID8, GLRA1, GLRA3, GLRX5, GLUL, GMPR, GNA12, GNAS, GNB2, GNLY, GPAT3, GPLD1, GPR146, GPR160, GPS2, GPSM2, GPX3, GRB10, GRHL2, GRIFIN, GRINA, GSK3A, GSPT1, GTPBP1, GUCD1, GUK1, GYPA, GYPB, GYPC, GYPE, GZMK, H2AC6, HABP4, HAGH, HBA1, HBA2, HBB, HBG1, HBM, HDDC2, HDGF, HDLBP, HECTD3, HEPACAM2, HERC5, HIP1, HK1, HK3, HMBS, HPS1, HSD17B11, HYDIN, IFI27, IFI44, IFI44L, IFT52, IGF2BP2, IGSF6, IL15RA, IL1RN, IL32, IL7R, INPP5K, IQANK1, ISCU, ITLN1, ITSN1, JAKMIP2, JAZF1, JSRP1, JTB, KANK2, KAT2B, KCNG2, KCNH1, KCNH2, KEL, KIAA0930, KIAA2012, KIF13A, KIF15, KIF18A, KIF4A, KIF5C, KLC3, KLF12, KLHDC8A, KLRD1, KLRK1, KRABD1, KREMEN1, KRT1, KSR2, LCK, LDLRAP1, LEPR, LGALS3, LGR6, LHFPL2, LILRA5, LILRA6, LMNB1, LOC124902436, LOC124904411, LPCAT2, LRP10, LRRC2, LTBP2, LYL1, MAN2A2, MAOA, MAP1LC3B, MAP2K2, MAP2K3, MAP2K7, MAP3K19, MARCHF2, MARCHF8, MARF1, MARK3, MATK, MBNL3, MBOAT2, MCEMP1, MCF2L2, MCOLN1, MCTP1, MCTP2, MED25, MELK, METTL22, METTL9, MFN2, MFSD2B, MGAM, MGAM2, MICAL2, MIIP, MKNK2, MKRN1, MLC1, MOSPD1, MPG, MPP1, MRC2, MSR1, MTARC1, MTMR3, MX1, MX2, MXI1, MYBL1, MYL6, MYO10, MYO3A, MYOM2, NACAD, NAIP, NAPA, NARF, NCALD, NCKAP5, NEDD4L, NEMF, NFATC2, NFIX, NLRC3, NLRC4, NPL, NPRL3, NR1D2, NRDC, NRXN3, NSG1, NT5M, NTAN1, NUCB1, NUDT4B, NUSAP1, OAS1, OAS2, OAS3, OAT, OAZ1, ODC1, OPTN, ORMDL3, OSBP2, P4HA3, PA2G4, PADI2, PADI4, PARP10, PARP9, PARPBP, PBX1, PBX4, PCBP2, PCDH1, PCGF5, PCNX2, PCTP, PDE2A, PDE4DIP, PDGFRL, PFKFB2, PHLPP2, PICALM, PIERCE1, PIK3R2, PIM1, PINK1, PIP4K2A, PIP5K1B, PKD1L3, PLAUR, PLB1, PLCL2, PLEK2, PLEKHA8, PLPP4, PLSCR1, PLSCR4, PNKD, PNP, PNPLA2, POC1B, POLE2, POLQ, POLR1D, POPDC2, POU2F1, POU2F3, PPP1CB, PPP1R9B, PPP2R5B, PPP6R1, PRCC, PRDM5, PRDX2, PRDX6, PRH1, PRKCH, PRR5-ARHGAP8, PRSS23, PSMD4, PSME4, PSMF1, PSTPIP2, PTGES3, PTPRD, PTPRF, PYGL, QPCT, QPRT, R3HDM4, RAB11B, RAB25, RAB2B, RAB3IL1, RAB5A, RAB6A, RAD21L1, RAD23A, RALB, RANBP10, RANBP9, RAP1GAP, RASA3, RASGEF1C, RBBP8, RBFOX3, RCL1, REPS2, RETREG2, REXO2, RGCC, RGS10, RGS6, RHAG, RHBDD1, RHBDL3, RHCE, RHD, RIC3, RILP, RIOK3, RIPOR3, RMC1, RMND5A, RNF10, RNF11, RNF123, RNF14, RNF17, RNF175, RNF187, RNF40, ROPN1L, RORA, RPS12, RRAGD, RSAD2, RSU1, RUMY1, RUNDC3A, RXRA, S100A13, S100A8, S100P, SACK1A, SBK1, SCART1, SCN5A, SCN9A, SDCBP, SEC14L1, SEC62, SELENBP1, SELENOK, SELL, SEMA6B, SERF2, SERPINA1, SERPING1, SESN3, SFRP2, SGIP1, SH3PXD2B, SHARPIN, SHF, SHISAL2A, SIAH2, SIDT1, SIPA1L2, SIRPB1, SIRPB2, SKA3, SLC14A1, SLC15A3, SLC18B1, SLC1A1, SLC22A23, SLC22A4, SLC24A4, SLC25A26, SLC25A37, SLC25A39, SLC25A42, SLC25A48, SLC26A8, SLC2A1, SLC30A10, SLC38A5, SLC40A1, SLC43A1, SLC44A5, SLC48A1, SLC4A1, SLC66A2, SLC6A8, SLC6A9, SLC7A1, SLC7A5, SLC9A4, SLC9B1, SLFN12L, SLIT2, SMAD9, SMIM24, SMIM5, SMOX, SORT1, SOX6, SPICE1, SPOCK2, SPON2, SPOPL, SPSB3, SPTA1, SPTB, SRGAP2, SRRD, ST13, ST3GAL2, ST3GAL6, ST6GALNAC4, STARD9, STIL, STK11, STK39, STK4, STMP1, STOML2, STON1-GTF2A1L, STRADB, STXBP2, SUCO, SULT1C4, SVBP, SYTL2, TAL1, TALDO1, TANGO2, TBCEL, TBX21, TCF3, TCP11L2, TDRD9, TECTA, TERF2IP, TESC, TFDP1, TFE3, TFR2, TFRC, TGFBR3, TGM2, THOC7, TK1, TLCD4, TLN2, TLR2, TLR5, TMBIM1, TMC5, TMCC2, TMEM183A, TMEM63B, TMEM86B, TNFAIP6, TNFSF10, TNFSF13B, TNIK, TNIP1, TNS1, TNXB, TPGS2, TRAK2, TRIP12, TRPM8, TSPAN5, TSPAN7, TSTD2, TUBB2A, TUBB4B, TXN, TXNDC16, UBA52, UBAC1, UBASH3A, UBB, UBE2F, UBE2H, UBE2M, UBE2O, UBE2V1, UBXN6, UPK2, UPRT, USHBP1, USP32, VCF1, VTI1B, VWCE, WBP2, WDFY3, WDR26, WDR45, WDTC1, WIPI1, WIPI2, WNK1, WSCD2, XAF1, XPO7, YBX1, YBX3, YIPF3, YIPF6, YPEL1, YPEL3, YPEL5, YY1AP1, ZAP70, ZCCHC2, ZDHHC14, ZDHHC19, ZDHHC3, ZER1, ZNF253, ZNF428, ZNF831, ZRANB1, ZSWIM5
Column: 1805216.f3.txt--gene_id_lncRNA
Caption: Table S3: the list of DE-lncRNAs in PBMCs between DCC patients and LC controls  Click here for additional data file

Genes (763): ABCA1, ABCB1, ABCB10, ABCC4, ABCG2, ABTB1, ACACB, ACADSB, ACHE, ACKR1, ACOT13, ACP1, ACP5, ACSL1, ACSL6, ADAMTS19, ADAMTS3, ADGRG1, ADGRG5, ADHFE1, ADIPOR1, AFF1, AGAP1, AGBL5, AGFG1, AGTRAP, AHSP, AKAP19, AKR1E2, AKT3, ALAS2, ALDH1A2, ALDH5A1, ALPK1, AMFR, AMZ1, ANK1, ANKH, ANKRD22, ANKRD28, ANOS1, ANP32B, ANTXR1, ANXA3, AP2A1, AP2B1, AP2M1, AP2S1, AP3B2, APBA2, APBB1, APOBEC3A, AQP1, ARG1, ARG2, ARHGAP10, ARHGEF12, ARHGEF37, ARL6IP1, ASAP1, ASCC2, ASNS, ATF5, ATG9A, ATOSB, ATP13A4, ATP2B2, ATP5F1B, ATP6V0A1, ATP6V1D, ATRNL1, B3GAT1, B3GNT8, B4GALT3, BABAM1, BACE2, BAG1, BAG6, BARD1, BATF2, BBOF1, BCAM, BCL2L13, BCL6, BEND7, BEST3, BIRC2, BLVRB, BMP2K, BMPR1A, BMX, BNIP3L, BRD4, BRIP1, BSG, BTF3, BTNL8, C4A, C4B, C5, C9, C9orf78, CA1, CA2, CA3, CA4, CACNA1E, CAMK4, CARM1, CASC3, CASTOR2, CAT, CCDC124, CCDC15, CCDC24, CCNDBP1, CCNI, CCS, CD247, CDA, CDC25B, CDC27, CDC34, CDC42BPA, CDH1, CDH3, CDH6, CDHR3, CDIPT, CEACAM1, CELF3, CFAP99, CHP1, CHPT1, CHST8, CIZ1, CKAP4, CLIC2, CLSTN2, CMAS, CMBL, CMPK2, COL13A1, COL14A1, COL6A2, COLGALT2, COPS3, CPEB4, CPLX2, CR1, CR1L, CREB3L1, CREB5, CRLF1, CROT, CRPPA, CSDE1, CTNNAL1, CTSB, CUX2, CYP3A43, CYSTM1, DAP, DAPP1, DCAF10, DCAF11, DCAF12, DCAF6, DDB1, DDIAS, DDX60, DDX60L, DENND1A, DENND4A, DHX40, DIAPH3, DLGAP5, DMTN, DNA2, DNAAF11, DNAH14, DNAJA4, DNAJB2, DNAJC6, DNHD1, DOCK4, DPCD, DPM2, DRC11, DRC8, DTHD1, DYNLL1, DYRK2, DYRK3, DYSF, E2F2, E2F4, ECHDC2, ECSIT, EEF1A2, EIF1, EIF1B, EIF2AK1, EIF2AK2, EIF3B, EIF5A, ELL2, EMC3, EMID1, ENTPD5, ENTREP2, EPB41, EPB42, EPHA4, EPN1, EPOR, EPSTI1, ERBB2, ERFE, ERMAP, EXOG, F5, FABP6, FAM117A, FAM185A, FAXDC2, FBXL5, FBXO32, FBXO7, FBXO9, FCAR, FCGR1A, FCHO2, FCRL3, FCRL6, FECH, FFAR2, FGD4, FGF13, FGF14, FGF8, FGFBP2, FIS1, FKBP10, FKBP8, FKRP, FLCN, FLYWCH1, FOLR3, FOXJ2, FOXO3B, FOXO4, FRMD4A, FTCD, FTH1, FUNDC2, FURIN, FZD5, FZR1, GABARAPL2, GABRB2, GADD45A, GALNT5, GATA3, GBGT1, GCA, GCAT, GCK, GCLC, GDE1, GET3, GFUS, GID4, GID8, GLRA1, GLRA3, GLRX5, GLUL, GMPR, GNA12, GNAS, GNB2, GNLY, GOLGA8M, GPAT3, GPLD1, GPR146, GPR160, GPS2, GPSM2, GPX3, GRB10, GRHL2, GRIFIN, GRINA, GSK3A, GSPT1, GTPBP1, GUCD1, GUK1, GYPA, GYPB, GYPC, GYPE, GZMK, H2AC6, HABP4, HAGH, HBA1, HBA2, HBB, HBG1, HBM, HDDC2, HDGF, HDLBP, HECTD3, HEPACAM2, HERC5, HIP1, HK1, HK3, HMBS, HPS1, HSD17B11, HYDIN, IFI27, IFI44, IFI44L, IFT52, IGF2BP2, IGSF6, IL15RA, IL1RN, IL32, IL7R, INPP5K, IQANK1, ISCU, ITLN1, ITSN1, JAKMIP2, JAZF1, JSRP1, JTB, KANK2, KAT2B, KCNG2, KCNH1, KCNH2, KEL, KIAA0930, KIAA2012, KIF13A, KIF15, KIF18A, KIF4A, KIF5C, KLC3, KLF12, KLHDC8A, KLRD1, KLRK1, KRABD1, KREMEN1, KRT1, KSR2, LCK, LDLRAP1, LEPR, LGALS3, LGR6, LHFPL2, LILRA5, LILRA6, LMNB1, LPCAT2, LRP10, LRRC2, LTBP2, LYL1, MAN2A2, MAOA, MAP1LC3B, MAP2K2, MAP2K3, MAP2K7, MAP3K19, MARF1, MARK3, MATK, MBNL3, MBOAT2, MCEMP1, MCF2L2, MCOLN1, MCTP1, MCTP2, MED25, MELK, METTL22, METTL9, MFN2, MFSD2B, MGAM, MGAM2, MICAL2, MIIP, MKNK2, MKRN1, MLC1, MOSPD1, MPG, MPP1, MSR1, MTMR3, MX1, MX2, MXI1, MYBL1, MYL6, MYO10, MYO3A, MYOM2, NACAD, NAIP, NAPA, NARF, NCALD, NCKAP5, NEDD4L, NEMF, NFATC2, NFIX, NLRC3, NLRC4, NPL, NPRL3, NR1D2, NRDC, NRXN3, NSG1, NT5M, NTAN1, NUCB1, NUDT4B, NUSAP1, OAS2, OAS3, OAT, OAZ1, ODC1, OPTN, ORMDL3, OSBP2, P4HA3, PA2G4, PADI2, PADI4, PARP10, PARP9, PARPBP, PBX1, PBX4, PCBP2, PCDH1, PCGF5, PCNX2, PCTP, PDE2A, PDE4DIP, PDGFRL, PFKFB2, PHLPP2, PICALM, PIERCE1, PIK3R2, PIM1, PINK1, PIP4K2A, PIP5K1B, PKD1L3, PLAUR, PLB1, PLCL2, PLEK2, PLEKHA8, PLPP4, PLSCR1, PLSCR4, PNKD, PNP, PNPLA2, POC1B, POLE2, POLQ, POLR1D, POPDC2, POU2F1, POU2F3, PPP1CB, PPP1R9B, PPP2R5B, PPP6R1, PRCC, PRDM5, PRDX2, PRDX6, PRH1, PRKCH, PRR5-ARHGAP8, PRSS23, PSMD4, PSME4, PSMF1, PSTPIP2, PTGES3, PTPRD, PTPRF, PYGL, QPCT, QPRT, R3HDM4, RAB11B, RAB25, RAB2B, RAB3IL1, RAB5A, RAB6A, RAD21L1, RAD23A, RALB, RANBP10, RANBP9, RAP1GAP, RASA3, RASGEF1C, RBBP8, RBFOX3, RCL1, REPS2, RETREG2, REXO2, RGCC, RGS10, RGS6, RHAG, RHBDD1, RHBDL3, RHCE, RHD, RIC3, RILP, RIOK3, RIPOR3, RMC1, RMND5A, RNF10, RNF11, RNF123, RNF14, RNF17, RNF175, RNF187, RNF40, ROPN1L, RORA, RPS12, RRAGD, RSAD2, RSU1, RUMY1, RUNDC3A, RXRA, S100A13, S100A8, S100P, SACK1A, SBK1, SCART1, SCN5A, SCN9A, SDCBP, SEC14L1, SEC62, SELENBP1, SELENOK, SELL, SEMA6B, SERF2, SERPINA1, SERPING1, SESN3, SFRP2, SGIP1, SH3PXD2B, SHARPIN, SHF, SHISAL2A, SIAH2, SIDT1, SIPA1L2, SIRPB1, SIRPB2, SKA3, SLC14A1, SLC15A3, SLC18B1, SLC1A1, SLC22A23, SLC22A4, SLC24A4, SLC25A26, SLC25A37, SLC25A39, SLC25A42, SLC25A48, SLC26A8, SLC2A1, SLC30A10, SLC38A5, SLC40A1, SLC43A1, SLC44A5, SLC48A1, SLC4A1, SLC66A2, SLC6A8, SLC6A9, SLC7A1, SLC7A5, SLC9A4, SLC9B1, SLFN12L, SLIT2, SMAD9, SMIM24, SMIM5, SMOX, SORT1, SOX6, SPICE1, SPOCK2, SPON2, SPOPL, SPSB3, SPTA1, SPTB, SRGAP2, SRRD, ST13, ST3GAL2, ST3GAL6, ST6GALNAC4, STARD9, STIL, STK11, STK39, STK4, STMP1, STOML2, STON1-GTF2A1L, STRADB, STXBP2, SUCO, SULT1C4, SVBP, SYTL2, TAL1, TALDO1, TANGO2, TBCEL, TBX21, TCF3, TCP11L2, TDRD9, TECTA, TERF2IP, TESC, TFDP1, TFE3, TFR2, TFRC, TGFBR3, TGM2, THOC7, TK1, TLCD4, TLN2, TLR2, TLR5, TMBIM1, TMC5, TMCC2, TMEM183A, TMEM63B, TMEM86B, TNFAIP6, TNFSF10, TNFSF13B, TNIK, TNIP1, TNS1, TNXB, TPGS2, TRAK2, TRIP12, TRPM8, TSPAN5, TSPAN7, TSTD2, TUBB2A, TUBB4B, TXN, TXNDC16, UBA52, UBAC1, UBASH3A, UBB, UBE2F, UBE2H, UBE2M, UBE2O, UBE2V1, UBXN6, UPK2, UPRT, USHBP1, USP32, VCF1, VTI1B, VWCE, WBP2, WDFY3, WDR26, WDR45, WDTC1, WIPI1, WIPI2, WNK1, WSCD2, XAF1, XPO7, YBX1, YBX3, YIPF3, YIPF6, YPEL1, YPEL3, YPEL5, YY1AP1, ZAP70, ZCCHC2, ZDHHC14, ZDHHC19, ZDHHC3, ZER1, ZNF117, ZNF253, ZNF428, ZNF831, ZRANB1, ZSWIM5
Column: 1805216.f3.txt--gene_name
Caption: Table S3: the list of DE-lncRNAs in PBMCs between DCC patients and LC controls  Click here for additional data file

Paper: PMC9691389 (part 3 of 3)
